Paper: PMC3580875
Source: Rummagene, which extracts columns of genes from supplementary tables. Genes are given as human symbols even where the study used another organism, and not in the table's order.

Column: v1.xml-Table_1-gene
Genes (20): AKT1 ATF4 ATF5 BBS1 BBS4 CCDC141 CIT DISC1 DIXDC1 FEZ1 GRB2 NDE1 NDEL1 PCM1 PCNT PDE4A PDE4B PDE4C PDE4D TNIK
